Paper: PMC6081845
Gene lists read by software from the paper's tables and supplementary files (Rummagene). Names were converted to human gene symbols, whatever the organism studied; row order is not kept.

Column: 12864_2018_Article_4972.nxml--Gene_symbol
Caption: co-expression profile is especially informative for clusters with few known genes. For instance, cluster **1**  Genes in cluster 14 with known functionAMZ1ANKK1 (PKK2)AREGCLDN9DLX4EDMTF4EDMTFHFK21FK27PNPLA4RAB38RASSF10SDR16C5 (RDH-E2)XG
Genes (8): AMZ1, AREG, CLDN9, DLX4, PNPLA4, RAB38, RASSF10, XG

Column: 12864_2018_4972_MOESM18_ESM.xlsx-Table_S18-Unnamed_6
Caption: brachyury. The intersection of the CAGE and RNA-seq clusters is presented in Additional file **18**  Table S18. Comparison of co-expression clusters between the RNA-seq atlas and the Lizio, et al. CAGE dataset [53]. (XLSX 108 kb)
Genes (1081): AAMP, ABCC6, ABCD2, ABHD1, ABHD14B, ABI3BP, ACAA1, ACAD11, ACAD9, ACAT1, ACBD7, ACO1, ACP1, ACTA2, ACTG1, ACTG2, ACTR1A, ACVR2A, ADAM10, ADAM23, ADAMDEC1, ADAMTS13, ADAMTS14, ADAMTS20, ADGRD1, ADHFE1, ADPRH, ADRM1, AFAP1L1, AGFG1, AGPAT4, AGTRAP, AK1, AK4, AKAP9, AKR1A1, AKT1, ALDH1A2, ALDH7A1, ALDOC, ALG14, ALX1, AMER2, AMIGO2, ANAPC16, ANAPC5, ANK3, ANKRD40, ANKRD44, ANKS4B, ANKZF1, ANOS1, ANTXR1, ANXA1, ANXA6, AOAH, AP1M1, APCDD1, APCDD1L, APMAP, APOD, APPBP2, AREG, ARF1, ARF6, ARFGAP3, ARHGAP1, ARHGAP15, ARHGAP17, ARHGAP31, ARHGDIA, ARHGEF28, ARHGEF6, ARIH1, ARL8A, ARL9, ARMC1, ARMC8, ARPC2, ARPC3, ARPC4, ARPC5, ARPP19, ARSB, ARSK, ASAP2, ASB7, ASMTL, ASTL, ASXL3, ATG12, ATL1, ATOH8, ATP11A, ATP13A4, ATP2A2, ATP2A3, ATP5MC1, ATP5PB, ATP5PF, ATP6V1D, ATP6V1G3, ATP8A1, ATRN, ATRNL1, B4GALT1, BACE1, BAG3, BAIAP2L1, BBOX1, BCAS1, BCO1, BEAN1, BIN1, BLNK, BMP2K, BNC2, BPNT1, BPTF, BRCA2, BRD1, BRD2, BRD7, BRWD1, BSDC1, BST1, BTBD17, C12orf75, C1QB, C1QTNF5, CA4, CACNG1, CADM1, CALN1, CAMK1, CANX, CAVIN2, CBLN2, CCDC3, CCDC85A, CCND1, CCNL2, CD151, CD200, CD320, CD38, CD44, CD47, CD74, CD93, CDC123, CDC40, CDC42BPB, CDH5, CDK5RAP2, CDK5RAP3, CDX2, CELF2, CEP85L, CERS1, CGRRF1, CHCHD3, CHMP7, CHST13, CINP, CISD2, CKAP4, CLCN7, CLDN16, CLDND1, CLMP, CLP1, CLSTN3, CLTA, CLTB, CLTCL1, CMPK1, CNBP, CNOT9, CNTN2, COA3, COASY, COG5, COL12A1, COL14A1, COL1A2, COL26A1, COL3A1, COL5A2, COL6A3, COL9A2, COMMD7, COMP, COPA, COPB2, COPS7B, COQ10B, CORO2B, COX4I1, COX5A, COXFA4, CPN1, CPNE8, CPO, CREM, CRMP1, CRNKL1, CRYZ, CSRP1, CST7, CTHRC1, CTSC, CTSK, CUL2, CUL3, CUX1, CWC25, CXCR4, CXXC5, CYB5A, CYB5R2, CYCS, CYP2U1, CYP2W1, CYP3A4, CYRIA, CYTL1, DAAM2, DACH1, DAD1, DAP3, DAPK1, DCTN4, DCTN5, DENND11, DENND1B, DEPTOR, DESI1, DGKB, DGUOK, DHRS11, DHX58, DIPK2B, DKC1, DLD, DLK1, DNAAF1, DNAJB14, DNAJB2, DNAJB9, DNAJC17, DNAJC5, DNAJC8, DNM1L, DOCK2, DOLPP1, DPAGT1, DPT, DPY30, DPYSL2, DRC4, DTX3L, DYNC2LI1, ECHS1, ECI1, EDEM1, EDN1, EEF1B2, EFHD2, EIF2AK2, EIF2AK4, EIF2D, EIF5A2, EIPR1, ELF2, ELF3, ELK3, ELMOD2, ELOVL2, ELOVL4, ELOVL7, EMB, EMC2, EMC3, EMC6, EMP2, ENDOD1, ENG, ENPP2, EOMES, EPAS1, EPCAM, EPHA1, EPHA3, EPS15, ERAL1, ERBB2, ERCC3, ERGIC3, ERP44, ESRP2, ESYT3, ETNK2, ETS1, EVC2, EXOC4, EXOC6B, EXOC7, EXOC8, EZR, F2RL2, F5, FABP1, FABP2, FABP3, FABP7, FADS2, FAM120A, FAM13B, FAM171A1, FAM171B, FAM185A, FAM199X, FAM20A, FAM20C, FAM221A, FAM3C, FAR1, FBLN1, FBXL22, FBXO30, FBXO34, FBXO7, FBXW7, FDPS, FECH, FGF19, FGF4, FGFRL1, FGL1, FH, FHIP1B, FHL2, FHOD3, FKBP10, FKBP5, FKBP7, FKBP9, FMC1, FNDC1, FOXF1, FOXP4, FPGS, FREM2, FRMD7, FSTL1, FUBP3, FUCA2, FUNDC1, FXR1, FZD3, FZR1, G3BP1, G3BP2, GABARAPL1, GABRE, GAK, GALK1, GALK2, GALNT1, GALNT10, GAPDH, GATA2, GCC1, GCNT7, GDI2, GDPD1, GET1, GFM1, GFOD1, GGH, GGT5, GJA1, GLG1, GLI2, GLYR1, GNAI2, GNAQ, GNB1, GNB4, GNPTG, GNS, GOLGA5, GOSR1, GP1BB, GPAT3, GPATCH11, GPC5, GPHN, GPR174, GPX7, GRHL3, GRPEL1, GSAP, GSN, GSTA4, GSTO1, GTF2A2, GTF2B, GTSF1, GUCY1A2, GUK1, GYG1, H1-10, HACD3, HAGH, HAPLN1, HBP1, HEATR1, HEMK2, HEXA, HGS, HHEX, HHIP, HIF1AN, HMGA2, HMGCL, HMGCR, HNF1B, HNRNPA0, HNRNPD, HNRNPDL, HNRNPK, HOXB4, HOXB7, HOXD11, HOXD12, HOXD8, HOXD9, HPGDS, HSD17B4, HSPA12A, HSPB1, HSPB8, IARS1, ICOS, IDH2, IFI30, IFIH1, IFT122, IFT172, IFT54, IGF2R, IGSF11, IHH, IK, IL17RD, IL1RAP, IMMT, INHBA, INIP, INKA1, INO80, INPP5A, INTS6, IQGAP1, IRF9, IRX1, ISL1, ISL2, ISM1, ITGA11, ITGA3, ITGAV, ITGB1, ITGB5, IYD, JAG2, JAK1, JAK2, JUP, KCNAB1, KCNG1, KCNJ2, KCNJ5, KCNK17, KCTD2, KCTD20, KDELR2, KDELR3, KDM3A, KDM5A, KDSR, KERA, KIFAP3, KLF2, KLHL15, KLHL5, KMT2E, KPNA4, KREMEN1, KTN1, LAMA4, LAMB2, LAMP3, LAMTOR3, LANCL1, LAP3, LARP4B, LASP1, LCAT, LDHA, LDHB, LGMN, LHPP, LHX1, LHX9, LIMS1, LMAN1, LPAR4, LRCH3, LRP8, LRPAP1, LRRC17, LRRC58, LRSAM1, LSP1, LUM, LY96, LYG2, LYSET, LYVE1, LYZ, MAGI2, MAL2, MAN1B1, MAP1LC3A, MAP3K7, MAP7, MAPK9, MAPRE2, MARCKS, MARCKSL1, MAT1A, MCL1, MCOLN2, MCUR1, MDK, MEAF6, MEAK7, MED21, MED22, MED28, MED30, MERTK, MESD, MFAP1, MFAP3, MFAP5, MFF, MFGE8, MGAT4C, MIB1, MLANA, MLF1, MMP16, MMP23B, MMP28, MMP9, MOB3A, MOGAT1, MORC3, MORF4L1, MOV10, MPHOSPH6, MRC2, MRPL10, MRPL17, MRPL27, MRPL44, MRPL58, MRPS17, MRPS2, MRPS31, MRS2, MSC, MSMO1, MSX2, MT-ND6, MTIF2, MTMR11, MTPN, MTSS2, MVB12B, MXRA8, MYCL, MYDGF, MYL3, MYL4, MYL9, MYMK, MYO9B, MYOCD, MYOF, NAA20, NAGA, NAP1L4, NBN, NCALD, NCLN, NDUFA10, NDUFA12, NDUFA2, NDUFA5, NDUFB10, NDUFS3, NDUFS5, NDUFS6, NDUFS7, NEBL, NECAP1, NEO1, NEXN, NFAT5, NFKBIZ, NHERF2, NICOL1, NINJ1, NIPAL4, NIPSNAP1, NISCH, NKTR, NMNAT3, NOVA1, NOXA1, NPY2R, NRCAM, NRP2, NRXN1, NSRP1, NT5C1A, NT5DC2, NTAQ1, NTRK3, NUBP1, OBI1, OGN, OLFM1, OLFML3, ORMDL3, OSBPL1A, OSTF1, OTC, OTUD4, P2RX4, P2RY6, P3H4, PACSIN2, PAIP1, PAIP2, PAK4, PANX1, PAPSS1, PARD6G, PARK7, PARP4, PARVB, PCDH19, PCID2, PCM1, PCNX1, PDCD10, PDCD6IP, PDE6D, PDE7A, PDGFRL, PDIA3, PDIA4, PDIA5, PDIA6, PDZK1IP1, PEBP1, PELI1, PELI2, PENK, PEX3, PFKL, PGM1, PGM2, PGM2L1, PHACTR4, PHB1, PHB2, PHC1, PHIP, PI4KA, PIGK, PIGT, PIN4, PIP5K1B, PITX1, PKP2, PKP4, PLA2G2A, PLA2R1, PLBD2, PLCXD1, PLEKHO1, PLIN4, PLK3, PMP22, PNISR, PNPLA2, PODXL, POLDIP3, POLR2E, POMP, POP4, POSTN, PPARGC1A, PPFIBP2, PPIC, PPM1B, PPM1L, PPP1R12A, PPP1R13B, PPP1R17, PPP2R2C, PPP2R5C, PPP6C, PPP6R3, PRCC, PRDM5, PREB, PRKAB2, PRKACB, PRKCB, PRKCD, PRKG1, PROCR, PRPF3, PRPF38B, PRPF4, PRPF40A, PRXL2A, PSEN1, PSMC2, PSMD11, PSMD13, PSME3IP1, PSME4, PTBP3, PTH1R, PTPA, PTPN11, PTPN2, PTPRZ1, PTRH2, PUS10, QSOX1, RAB27A, RAB35, RAB36, RAB38, RAB6A, RAB7B, RABL3, RAC2, RALA, RAMAC, RAMP2, RAP2C, RARRES2, RARS1, RASA3, RASEF, RASSF3, RBFOX2, RBM45, RBM5, RBMX, RBP4, RBP7, RBX1, RCAN3, RER1, RERGL, RGN, RGS18, RGS4, RHAG, RHOF, RHPN2, RIPK2, RNASEH2B, RNF111, RNF130, ROCK2, RPL15, RPL19, RPL31, RPL4, RPLP2, RPN2, RPS16, RPS17, RRM2B, RSPH9, RUBCNL, RYR2, SACK1A, SASH3, SAYSD1, SBNO2, SCAMP2, SCHIP1, SCPEP1, SCRN3, SCYL2, SDC3, SDF4, SDR16C5, SEC22B, SEC24A, SEL1L, SEL1L3, SELENOT, SEPSECS, SERBP1, SERINC5, SERPINB10, SERPINH1, SESN2, SF3A1, SFN, SFPQ, SFRP2, SFT2D1, SFT2D3, SGSH, SGTA, SGTB, SH2D3C, SH3BGRL2, SH3BP2, SH3GLB1, SHMT1, SLA, SLC12A5, SLC15A4, SLC17A5, SLC1A1, SLC20A1, SLC24A4, SLC25A33, SLC25A36, SLC25A39, SLC34A1, SLC35F1, SLC38A10, SLC39A13, SLC39A9, SLC3A1, SLC6A19, SLC9A3, SLC9A8, SLC9A9, SLX9, SMAD1, SMAD6, SMARCC1, SMC4, SMPD1, SNAP91, SNTB1, SNU13, SNX14, SNX2, SOST, SOX2, SPARC, SPATA17, SPG21, SPG7, SPR, SPRED2, SPRYD7, SPTLC1, SQLE, SRCIN1, SRD5A1, SRPX, SRRM1, SRSF1, SRSF6, SRSF7, SRXN1, SSR3, ST3GAL2, STAC, STARD4, STEEP1, STK3, STMN1, STOML1, STRIP2, STT3A, STT3B, SUGP2, SUMF1, SURF4, SYNGR3, SYNM, SYT11, TACC3, TADA2A, TAF13, TAGLN2, TARDBP, TBC1D23, TBC1D5, TBCA, TBX4, TCF21, TDP2, TES, TFAP2B, TFG, TFPI2, TGFA, TGFBR2, TGFBR3, THBS1, THBS2, THBS4, TKT, TLE3, TLN1, TM9SF2, TM9SF4, TMED10, TMED7, TMEM131, TMEM181, TMEM203, TMEM204, TMEM208, TMEM216, TMEM230, TMEM242, TMEM254, TMEM259, TMEM33, TMEM38A, TMEM41B, TMEM50B, TMEM64, TMEM72, TMEM87A, TMEM9B, TMLHE, TMOD4, TMTC1, TMTC2, TMUB1, TNFRSF1A, TNFRSF1B, TNFSF15, TNIK, TNNC1, TNNT2, TOM1L2, TOMM22, TOP1, TOX, TP63, TPM1, TPM4, TRA2A, TRAPPC13, TRAPPC4, TRIB1, TRIB2, TRIL, TRIM37, TRIM41, TRIM63, TRIM9, TRPC1, TRPC4AP, TSEN2, TSG101, TSPAN3, TSPAN5, TSPO2, TTC7A, TTC8, TUBB2B, TUT7, TXNRD2, TYMS, TYSND1, U2SURP, UBE2A, UBE2D2, UBE2G1, UBE2J2, UBE2N, UBE2Q1, UBE2T, UBE2V1, UBE3B, UBL3, UBTD2, UBXN4, UFL1, UGDH, UGGT1, UHRF2, UPF2, UPF3B, UQCRB, UQCRFS1, UQCRQ, USP2, USP30, USP31, USP4, USP7, UVRAG, VAMP4, VAPB, VCAN, VGLL1, VGLL2, VIM, VLDLR, VMA21, VNN1, VPS13C, VPS26C, VPS29, VPS35, VPS37C, VPS39, VPS41, VSIG1, VSTM2B, WBP1L, WBP2NL, WDR1, WDR82, WFDC2, WIPF1, WIPI2, XPC, XPO1, XPO7, XPR1, YAE1, YBEY, YBX1, YIPF3, YIPF5, YJU2, YME1L1, YPEL5, YWHAG, YWHAQ, ZC3H15, ZDHHC13, ZDHHC15, ZDHHC21, ZFAND6, ZFP36L1, ZFP36L2, ZMAT2, ZNF207, ZNF302, ZNF512, ZNRF2

Column: 12864_2018_4972_MOESM13_ESM.xlsx-Table_S13-Unnamed_11
Caption: cluster granularity of 2.2. The contents of each cluster are given in Additional file **13**  Table S13. Clusters of co-expressed genes (obtained via network analysis of the RNA-seq meta-dataset), including candidate gene names for unannotated GalGal5 protein-coding genes. (XLSX 1432 kb)
Genes (295): AADAC, ACSL6, AEBP2, AFF2, AFF3, AHSA1, ALDH3A2, ALG10B, ALG9, ALOX5, ALPI, ANKHD1, ANP32A, AOC1, AP3B2, ARHGAP11A, ARHGAP19, ARL14EPL, ASB3, ATF7, ATP5MG, ATRIP, ATXN3, BNIP3L, BOD1, BTN1A1, C1QTNF3, CABP1, CACNB4, CALHM4, CALU, CASKIN1, CBS, CCDC86, CDH23, CDK3, CELF6, CELSR3, CEMIP2, CEP170B, CFAP44, CHST14, CLIC6, CLRN1, CMPK2, CNOT11, CNTNAP2, COG8, CPEB1, CRHR1, CRYBG3, CTBP2, CTNNA2, CXADR, CYP2J2, DAZL, DBNDD1, DCAF4, DCAF8, DCLK1, DDX21, DENND1A, DLG2, DNAAF19, DNAH12, DNAH14, DNAJB11, DNM3, DOK1, DTNB, DUOX2, DYNLT2B, EEF2K, EIF3M, EIF6, EMC8, EMG1, EML5, EPHA6, EPS8L2, ESPN, EXOC1, EXOC4, FAHD2A, FBXL8, FBXO31, FDX2, FLCN, FNTB, FYTTD1, GCK, GIMAP7, GK, GNL3, GOLPH3L, GON4L, GOSR2, GP6, GPR141, GSG1L, GSTO1, GSX2, GTF2H2, HAPLN1, HDGFL3, HIPK3, HNRNPL, HPD, HS6ST3, HTATSF1, HTR1E, IER5, INO80B, INO80D, INTS3, IRF4, ITPR2, KALRN, KANSL2, KANSL3, KCNC4, KCND2, KCNE1, KCNH2, KCNQ1, KIF4A, KLC1, KRT18, KRT222, LEKR1, LHFPL3, LOXHD1, LTV1, LZTR1, MAP3K12, MAP3K9, MAP4K3, MATR3, MBP, MKRN1, MOB3A, MORF4L1, MPHOSPH8, MROH2A, MROH7, MRPL30, MRPS17, MRPS34, MRTO4, MSL1, MTHFS, N4BP2L2, NACA, NASP, NAV1, NBEA, NCBP2, NDST2, NDUFA11, NDUFA7, NDUFA9, NDUFB8, NEB, NEURL4, NICN1, NKAIN2, NLRX1, NR0B1, NRG3, NSG2, NXN, OC90, OLA1, OR51G2, P2RX5, PA2G4, PANK1, PAPOLA, PAPOLG, PCBP2, PCBP3, PCDH11X, PCDH9, PCSK5, PDE4B, PGK1, PGM1, PHF21A, PLD1, PPP1R37, PRORP, PSMA1, PSMD9, PSPH, PTF1A, PYCR3, RAB3IP, RAB4B, RAD54B, RALGDS, RALYL, RANBP2, RAPGEF6, RBM27, RBM7, RDH12, RFT1, RNF113A, RNF220, RPE, RPL27, RPS10, RTCA, RUMY1, RYR1, SCHIP1, SH3RF3, SHISA6, SHTN1, SI, SIRPA, SKOR1, SLC25A10, SLC2A3, SLC43A3, SLC5A1, SMN1, SMYD3, SNX29, SORBS2, SPAG5, SPEG, SPTAN1, SQOR, SRP19, STAB1, SV2A, TAF1, TAF11, TBC1D10A, TBC1D24, TBL1X, TCF4, TFB2M, THSD4, THYN1, TIMCC, TIMM23, TM4SF19, TM9SF2, TMBIM4, TMED6, TMED7, TMEFF1, TMEM101, TMEM127, TMEM135, TMEM168, TMEM198, TMEM221, TMEM98, TMPRSS11E, TMT1A, TNNI3K, TOPORS, TOX3, TRAPPC10, TRAPPC9, TSNAX, TSPAN7, TTC27, TUSC2, UBE2W, UNC80, USF1, VGF, VHL, VNN2, VPS33A, VPS4A, VSTM2B, YARS2, YKT6, ZBTB45, ZFP30, ZFX, ZFYVE28, ZIC5, ZMYM2, ZMYND8, ZNF217, ZNF532, ZNF653, ZNF850, ZRSR2
